Gene lists read by software from the paper's tables and supplementary files (Rummagene). Names were converted to human gene symbols, whatever the organism studied; row order is not kept.

Genes (34): BRCA2 MEN1 BRIP1 XRCC2 TP53 NF1 MLH1 BRCA1 FANCM AKT1 ABRAXAS1 EPCAM PMS2 RECQL RAD51C PALB2 RAD50 RINT1 BABAM2 CHEK2 MUTYH GEN1 MRE11 MSH2 RAD51D NBN BARD1 PTEN ATM PIK3CA CDH1 FANCC MSH6 STK11
Column: v1.xml-Table_1-Gene

Genes (33): PALB2 RINT1 CDH1 RAD51D CHEK2 MEN1 RAD51C PIK3CA STK11 GEN1 PMS2 FANCC BRCA1 MSH6 NBN MUTYH RAD50 MSH2 TP53 RECQL EPCAM MRE11 MLH1 ABRAXAS1 FANCM ATM NF1 BRIP1 PTEN XRCC2 BABAM2 BRCA2 AKT1
Column: v1.xml-Table_2-Gene

Paper: PMC7611105
